Gene lists read by software from the paper's tables and supplementary files (Rummagene). Names were converted to human gene symbols, whatever the organism studied; row order is not kept.

Genes (15): BLK BMX BTK CSK EGFR FGR FLT3 FRK HCK ITK JAK3 LCK PTK6 RET TEC
Column: cb4008524.nxml--kinase
Caption: All currently reported covalent BTK inhibitors target Cys48**1**  Biochemical Comparison of QL47 and IbrutinibABLFYNRIPK2c-SRCLYNPDGFRaFMSFERJAK1JAK2NEK2P38PI3KPLK1RSK1SYKmTOR

Genes (12): CSF1R FER FYN JAK1 JAK2 LYN NEK2 PLK1 RIPK2 RPS6KA1 SRC SYK
Column: cb4008524.nxml--kinase_1
Caption: All currently reported covalent BTK inhibitors target Cys48**1**  Biochemical Comparison of QL47 and IbrutinibABLFYNRIPK2c-SRCLYNPDGFRaFMSFERJAK1JAK2NEK2P38PI3KPLK1RSK1SYKmTOR

Genes (351): AAK1 ABL2 ACVR1 ACVR1B ACVR2A ACVR2B ACVRL1 AKT1 AKT2 AKT3 ALK ANKK1 AURKA AURKB AURKC AXL BLK BMP2K BMPR1A BMPR1B BMPR2 BMX BRAF BRSK1 BRSK2 BTK BUB1 CAMK1 CAMK1D CAMK1G CAMK2A CAMK2B CAMK2D CAMK2G CAMK4 CAMKK1 CAMKK2 CASK CDC42BPA CDC42BPB CDC42BPG CDK11A CDK11B CDK13 CDK14 CDK15 CDK16 CDK17 CDK18 CDK2 CDK3 CDK5 CDK7 CDK8 CDK9 CDKL1 CDKL2 CDKL3 CDKL5 CHEK1 CHEK2 CHUK CILK1 CIT CLK1 CLK2 CLK3 CLK4 COQ8A COQ8B CSF1R CSK CSNK1A1 CSNK1A1L CSNK1D CSNK1E CSNK1G1 CSNK1G2 CSNK1G3 CSNK2A1 CSNK2A2 DAPK1 DAPK2 DAPK3 DCLK1 DCLK2 DCLK3 DDR1 DDR2 DMPK DSTYK DYRK1A DYRK1B DYRK2 EGFR EIF2AK1 EIF2AK2 EPHA1 EPHA2 EPHA3 EPHA4 EPHA5 EPHA6 EPHA7 EPHA8 EPHB1 EPHB2 EPHB3 EPHB4 EPHB6 ERBB2 ERBB3 ERBB4 ERN1 FER FES FGFR1 FGFR2 FGFR3 FGFR4 FGR FLT1 FLT3 FLT4 FRK FYN GAK GRK1 GRK4 GRK7 GSK3A GSK3B HASPIN HCK HIPK1 HIPK2 HIPK3 HIPK4 HUNK IGF1R IKBKB IKBKE INSR INSRR IRAK1 IRAK3 IRAK4 ITK KDR KIT LATS1 LATS2 LCK LIMK1 LIMK2 LRRK2 LTK LYN MAK MAP2K1 MAP2K2 MAP2K3 MAP2K4 MAP2K5 MAP2K6 MAP2K7 MAP3K1 MAP3K10 MAP3K11 MAP3K13 MAP3K15 MAP3K19 MAP3K2 MAP3K20 MAP3K3 MAP3K4 MAP3K5 MAP3K6 MAP3K9 MAP4K1 MAP4K2 MAP4K3 MAP4K4 MAP4K5 MAPK1 MAPK10 MAPK15 MAPK3 MAPK7 MAPK8 MAPK9 MAPKAPK2 MAPKAPK5 MARK1 MARK2 MARK3 MARK4 MAST1 MATK MELK MERTK MET MINK1 MKNK1 MKNK2 MST1 MST1R MTOR MUSK MYLK MYLK2 MYLK4 MYO3A MYO3B NEK1 NEK10 NEK11 NEK2 NEK3 NEK4 NEK5 NEK6 NEK7 NEK9 NIM1K NLK NTRK1 NTRK2 NTRK3 NUAK1 NUAK2 OSR1 PAK1 PAK2 PAK3 PAK4 PAK5 PAK6 PDGFRA PDGFRB PDPK1 PHKG1 PHKG2 PI4KB PIK3C2B PIK3C2G PIK3CA PIK3CB PIK3CD PIK3CG PIM1 PIM2 PIM3 PIP4K2B PIP4K2C PIP5K1A PIP5K1C PKMYT1 PKN1 PKN2 PLK1 PLK2 PLK3 PLK4 PRKCD PRKCE PRKCH PRKCI PRKCQ PRKD1 PRKD2 PRKD3 PRKG1 PRKG2 PRKX PTK2 PTK2B PTK6 RAF1 RET RIOK1 RIOK2 RIOK3 RIPK1 RIPK2 RIPK4 ROCK1 ROCK2 ROS1 RPS6KB1 SBK1 SGK1 SGK2 SGK3 SIK2 SIK3 SLK SNRK SRC SRMS SRPK1 SRPK2 SRPK3 STK10 STK11 STK16 STK17A STK17B STK24 STK25 STK26 STK3 STK32A STK32B STK32C STK33 STK35 STK36 STK38L STK39 SYK TAOK1 TAOK2 TAOK3 TBK1 TEC TEK TESK1 TGFBR1 TGFBR2 TIE1 TLK1 TLK2 TNIK TNK1 TNK2 TNNI3K TRPM6 TSSK1B TTK TXK TYRO3 ULK1 ULK2 ULK3 VRK2 WEE1 WEE2 WNK1 WNK3 ZAP70
Column: cb4008524_si_001.xlsx-Sheet1-Lab_ID
Caption: cb4008524_si_001.xlsx

Paper: PMC4027949
